Paper: PMC11666161
Gene lists read by software from the paper's tables and supplementary files (Rummagene). Names were converted to human gene symbols, whatever the organism studied; row order is not kept.

Column: gox-12-e6366.nxml-Table_3-Upregulation
Genes (22): ADAMTS17, COL13A1, COL15A1, COL17A1, CST3, CTSA, CTSB, DAG1, EVA1C, ITGA2, ITGA6, LAMA5, LAMB1, LAMB2, LAMC1, LAMC2, MATN2, MMRN2, ROBO1, SPARC, SPON1, VWA1

Column: gox-12-e6366.nxml-Table_4-Downregulation
Genes (21): ANG, COL8A1, EFEMP1, FMOD, FN1, FRAS1, GPC3, ITGA9, LAMA2, LAMA5, LOXL4, NTN1, PAPLN, RECK, SDC4, SLIT3, SMOC1, SPOCK3, TENM1, TGFB2, VWA2
